Gene lists read by software from the paper's tables and supplementary files (Rummagene). Names were converted to human gene symbols, whatever the organism studied; row order is not kept.

Genes (193): ACAD10 ADA ADORA2B AKIP1 ALDH1L2 ANKRD1 ANKRD11 ARHGAP18 ARHGAP24 ARHGEF9 ARL14EP ASB7 ATF3 ATF4 ATG4A BAG2 BAIAP2L2 BEND7 BMP2K BMP3 BMP6 BTG1 CARNS1 CBLB CCND1 CDC25A CDCA7 CDH26 CDKN1A CEBPG CHAC1 CHAF1B CIST1 CLCN6 CLDN1 CLU COL11A1 COL5A2 CPEB4 CSRP2 CTH CX3CL1 CXCL3 CXCL6 DDIT3 DDIT4 DDX51 DHRS3 ECE2 EEA1 ELAC2 EPAS1 ESRP1 FAM107B FAM111B FBXO8 FEN1 FIBP FILIP1L FKBP4 FNTB GAB4 GADD45A GCA GDF15 GEM GKAP1 GNPDA1 GPX2 GRB10 GRP GTPBP2 HACD3 HDAC5 HERPUD1 HGF HOXB9 HPS6 HSPA5 HSPA8 HYAL1 HYCC1 IFIT1 IFRD1 IGFBP3 IGFBP5 IKBKE IL11 IL18R1 INHBE INPP4A IRF2BP2 ISG15 ISG20 ITGA1 JDP2 KANSL1 KDM4A KIFAP3 KLF4 KLHL24 KLHL7 KMO LARP6 LMO4 LTBP4 MAT2A MDFIC MED13L MIPOL1 MISO1 MKNK2 MTFP1 MTHFD2 MTRF1 MYC NCF2 NFATC3 NFIL3 NOL6 NOP56 NPC1 NT5C3A OLFML2B P2RY2 PAQR8 PIK3IP1 PKIG PLA2G12A PLLP PPP1R15A PSAT1 PSMD10 PSPH PTRH1 RAB11FIP4 RAB26 RBM38 RND3 RNF41 RPS6KA2 RRP7A RSRP1 RUFY1 SCG5 SERPINE2 SESN2 SGSH SHROOM3 SLAIN1 SLC1A3 SLC1A4 SLC23A1 SLC25A15 SLC25A22 SLC2A4RG SLC35C1 SLC38A2 SLC39A10 SLC3A2 SLC5A6 SLC6A9 SOD2 SOSTDC1 SPAG1 SPARC SRM ST8SIA4 STX3 SWAP70 SYNJ2 SYT4 TGFBR2 TGM2 TGM3 TLN2 TMEM190 TMEM236 TNFAIP3 TOM1 TRIB3 TRIM25 TRIM35 TRIM47 TRIP13 TSC22D3 TXNIP UHRF1 URB2 VLDLR XPOT ZFYVE1 ZHX2
Column: Table_2.XLSX-4h_vs_0h_differential_mRNAs-Unnamed_3; Table_2.XLSX-4h_vs_0h_differential_mRNAs-Unnamed_6
Caption: whereas 91, 153, and 157 were upregulated at 4, 8, and 12 h, respectively (**Supplementary Table 2**)  The differentially expressed genes (DEGs) in LPS-induced 4, 8, and 12 h bMECs. (A) DEGs in LPS-induced 4 h bMECs. (B) DEGs in LPS-induced 8 h bMECs. (C) DEGs in LPS-induced 12 h bMECs  Click here for additional data file

Genes (325): AARS1 ABLIM2 ACAD10 ACO2 ADA ADORA2B AKNA ALDH1L2 ANKRD1 ANKRD11 ANLN ARHGAP18 ARID5B ARL14EP ASB7 ASNS ASPM ATF3 ATF4 ATG4A AVPI1 BAIAP2L2 BBS5 BEX2 BMP2 BMP2K BMP3 BMP6 BUB1B CARNS1 CARS1 CBLB CCDC152 CCDC50 CCNB1 CCNB2 CD40 CD59 CDC20 CDC25A CDC6 CDCA3 CDCA7 CDH26 CDK2 CDKN3 CENPE CENPF CEP170 CEP55 CHAC1 CHAF1A CHN2 CHST1 CIST1 CIT CKAP2 CKAP4 CKAP5 CLDN1 CLU COL11A1 COL5A2 CPEB4 CPPED1 CPT1A CREG1 CSRP2 CTH CX3CL1 CXCL3 CXCL6 DBF4 DCTPP1 DDIT4 DEPDC1 DGKH DHRS3 DNAJC9 DTL DTNB EFHC1 EPAS1 EPOR ESPL1 ESRP1 ETV5 FAM107B FAM111B FBL FBLN1 FBXO32 FEN1 FKBP11 FKBP4 FKBP9 FLOT1 FNTB FZD3 GABRE GALNT18 GAS2L3 GCA GEM GHITM GINS1 GKAP1 GMNN GNPDA1 GPX2 GPX3 GRN GRP GTPBP2 H2BC21 HACD3 HACE1 HAUS8 HDAC5 HDAC6 HELLS HEXA HJURP HMMR HOGA1 HOXB9 HSPA5 HSPA9 HYAL1 HYCC1 IARS1 IFIT1 IFNGR1 IFRD1 IGFBP3 IGFBP4 IGFBP5 IL11 IL15RA INHBE INPP4A IRF2BP2 ISG15 ITGA1 ITGA5 KANSL1 KCMF1 KCTD9 KDM4A KIF11 KIF20A KIF2C KLF4 KLHL24 KLHL7 KMO LARP6 LGALS3 LMO4 LPIN2 LTBP2 LTBP4 MAP1B MCM2 MCM3 MCM4 MCM5 MCM6 MDFIC MED13L MEF2A MFSD1 MKI67 MKNK2 MMUT MSH2 MSX1 MT1E MTHFD2 NAGA NASP NCF2 NCOA3 NDC80 NEK2 NEXN NFATC3 NFIL3 NMNAT3 NOL6 NPC1 NT5C3A NUF2 NUSAP1 ODF2L OLFML2B OPLAH ORC1 P2RY2 PADI2 PAFAH2 PAPOLG PAQR8 PBK PBLD PCK2 PCNA PFKFB3 PIK3IP1 PIMREG PIP4P1 PKIG PLA2G12A PLA2G4F PLCG2 PLK1 POLA2 POLD1 POLE PPOX PPP1R15A PROCR PRR15 PSAT1 PSMD10 PSPH PYCR1 RAB11FIP4 RAB26 RACGAP1 RASGRF1 RASL11B REEP4 RENBP RHOQ RND1 RND3 RNF41 ROGDI RPS6KA2 RRAGC RRM2 RSRP1 SCD SCG5 SCPEP1 SEC23A SERPINE2 SESN2 SGPL1 SGSH SIRT1 SIVA1 SKP2 SLAIN1 SLC17A9 SLC1A3 SLC1A4 SLC23A1 SLC25A15 SLC25A22 SLC29A1 SLC30A1 SLC35C1 SLC38A2 SLC3A2 SLC6A9 SMTN SNAP91 SNX9 SOCS3 SOD2 SPAG1 SPARC SPHK1 SPP1 SPTBN1 SQSTM1 SREBF1 SRM ST8SIA4 STX3 SWAP70 SYNJ2 SYT4 SYTL2 TCN1 TCTN2 TFRC TGM2 TGM3 TIPE1 TK1 TMEM109 TMEM190 TMTC1 TNFAIP3 TOM1 TONSL TOP2A TP53INP1 TPD52L1 TRIB2 TRIB3 TRIP13 TROAP TTC8 TTR TUBB3 TXNIP UBALD2 UBE2C UHRF1 UNG URB2 VEGFB VGF VLDLR VPS11 WARS1 WDSUB1 XDH XPOT ZFYVE1 ZNF367
Column: Table_2.XLSX-8h_vs_0h_differential_mRNAs-Unnamed_3; Table_2.XLSX-8h_vs_0h_differential_mRNAs-Unnamed_6

Genes (251): ACAD10 ACP3 ADA AKNA ANKRD1 ANLN ARRDC3 ASB7 ASNS ASPM ATG4A AURKA AXL BCL2A1 BIRC3 BIRC5 BLNK BMP2K BMP3 BUB1 BUB1B C3 CARNS1 CBLB CCDC167 CCDC50 CCDC61 CCNB1 CCNB2 CD40 CDA CDC20 CDC42EP3 CDCA3 CDCA7 CDH26 CDK2 CDKN3 CENPE CENPF CEP55 CHAF1A CHST1 CIST1 CIT CKAP2 CKAP5 CLDN1 CLU COL11A1 COL5A2 CPT1A CTH CTSC CX3CL1 CXCL3 CXCL6 CXCL8 DBF4 DEPDC1 DGKH DIAPH3 DNAJC9 DTNB DYNC2I1 ECT2 EFNB2 ENTPD7 EPHB2 EPOR ESPL1 ESRP1 ETV5 FAM107B FAM111B FAM89A FBXO17 FBXO5 FEN1 FLNC FNTB GALNT18 GAS2L3 GCA GEM GINS1 GKAP1 GMNN GPR137B GPX2 GPX3 GRP GTPBP2 H2BC21 HACD3 HAUS8 HCK HDAC5 HDAC6 HDAC8 HELLS HJURP HMMR HYCC1 IFIT1 IGFBP3 IGFBP4 IGFBP5 IKBKE IL11 INHBE INPP4A KANSL1 KCMF1 KCNAB2 KCTD9 KDM4A KIF11 KIF20A KIF2C KLF4 KLHL7 KMO LAMC2 LGALS3 LIG1 LMO4 LTBP4 MCM2 MCM3 MCM4 MCM5 MCM6 MDFIC MED13L MICAL3 MKNK2 MSH2 MSX1 MT1E MTHFD2 NCF2 NDC80 NEK2 NES NEXN NFE2L3 NFIL3 NFKBIZ NMNAT3 NOC2L NUF2 OLFML2B P2RY2 PADI2 PAQR8 PBK PCK2 PCNA PFKFB3 PIM1 PIMREG PKIG PLA2G12A PLA2G4F PLAT PLCG2 PLEKHS1 PLK1 POLA2 POLD1 POLE PRC1 PRDX6 PROCR PRR15 PSAT1 PSPH PTTG1 PYCR1 RAB11FIP4 RACGAP1 RASL11B REEP4 RHOQ RND1 RND3 RNF41 ROGDI RPL10 RPS6KA2 RRM2 SCG5 SEMA6A SEPTIN5 SERPINE2 SESN2 SIRT1 SIVA1 SLAIN1 SLC17A9 SLC1A3 SLC1A4 SLC25A15 SLC29A1 SLC30A1 SLC34A2 SLC3A2 SLC6A9 SLC7A2 SMTN SOD2 SOSTDC1 SPARC SPHK1 SPP1 SRM ST8SIA4 SYNJ2 SYT4 SYTL2 TCF19 TCN1 TCTN2 TGM3 TIPE1 TK1 TMEM190 TNFAIP3 TOM1 TONSL TOP2A TPD52L1 TPX2 TRIB2 TRIB3 TROAP TTR TUBB3 TXNIP UBALD2 UBE2C UBE2S UBE2T UHRF1 VGF WDSUB1 WNT7B XDH XPOT ZC3H12A
Column: Table_2.XLSX-12h_vs_0h_differential_mRNAs-Unnamed_2

Genes (250): ACAD10 ACP3 ADA AKNA ANKRD1 ANLN ARRDC3 ASB7 ASNS ASPM ATG4A AURKA AXL BCL2A1 BIRC3 BIRC5 BLNK BMP2K BMP3 BUB1 BUB1B C3 CARNS1 CBLB CCDC167 CCDC50 CCDC61 CCNB1 CCNB2 CD40 CDA CDC20 CDC42EP3 CDCA3 CDCA7 CDH26 CDK2 CDKN3 CENPE CENPF CEP55 CHAF1A CHST1 CIST1 CIT CKAP2 CKAP5 CLDN1 CLU COL11A1 COL5A2 CPT1A CTH CTSC CX3CL1 CXCL3 CXCL6 CXCL8 DBF4 DEPDC1 DGKH DIAPH3 DNAJC9 DTNB DYNC2I1 ECT2 EFNB2 ENTPD7 EPHB2 EPOR ESPL1 ESRP1 ETV5 FAM107B FAM111B FAM89A FBXO17 FBXO5 FEN1 FLNC FNTB GALNT18 GAS2L3 GCA GEM GINS1 GKAP1 GMNN GPR137B GPX2 GPX3 GRP GTPBP2 H2BC21 HACD3 HAUS8 HCK HDAC5 HDAC6 HDAC8 HELLS HJURP HMMR HYCC1 IFIT1 IGFBP3 IGFBP4 IGFBP5 IKBKE IL11 INHBE INPP4A KANSL1 KCMF1 KCNAB2 KCTD9 KDM4A KIF11 KIF20A KIF2C KLF4 KLHL7 KMO LAMC2 LGALS3 LIG1 LMO4 LTBP4 MCM2 MCM3 MCM4 MCM5 MCM6 MDFIC MED13L MICAL3 MKNK2 MSH2 MSX1 MT1E MTHFD2 NCF2 NDC80 NEK2 NES NEXN NFE2L3 NFIL3 NFKBIZ NMNAT3 NOC2L NUF2 OLFML2B P2RY2 PADI2 PAQR8 PBK PCK2 PCNA PFKFB3 PIM1 PIMREG PKIG PLA2G12A PLA2G4F PLAT PLCG2 PLEKHS1 PLK1 POLA2 POLD1 POLE PRC1 PRDX6 PROCR PRR15 PSAT1 PSPH PTTG1 PYCR1 RAB11FIP4 RACGAP1 RASL11B REEP4 RHOQ RND1 RND3 RNF41 ROGDI RPL10 RPS6KA2 RRM2 SCG5 SEMA6A SERPINE2 SESN2 SIRT1 SIVA1 SLAIN1 SLC17A9 SLC1A3 SLC1A4 SLC25A15 SLC29A1 SLC30A1 SLC34A2 SLC3A2 SLC6A9 SLC7A2 SMTN SOD2 SOSTDC1 SPARC SPHK1 SPP1 SRM ST8SIA4 SYNJ2 SYT4 SYTL2 TCF19 TCN1 TCTN2 TGM3 TIPE1 TK1 TMEM190 TNFAIP3 TOM1 TONSL TOP2A TPD52L1 TPX2 TRIB2 TRIB3 TROAP TTR TUBB3 TXNIP UBALD2 UBE2C UBE2S UBE2T UHRF1 VGF WDSUB1 WNT7B XDH XPOT ZC3H12A
Column: Table_2.XLSX-12h_vs_0h_differential_mRNAs-Unnamed_5

Paper: PMC9260119
